Source: Rummagene, which extracts columns of genes from supplementary tables. Genes are given as human symbols even where the study used another organism, and not in the table's order.

Genes (12): APTX, ATM, CYP27A1, FXN, HEXA, PNPLA6, POLG, SACS, SETX, SPG7, SYNE1, TTPA
Column: 415_2016_8178_MOESM3_ESM.docx-0-Disease_gene
Caption: Supplementary material 3 (DOCX 39 kb)

Paper: PMC5037150
